Paper: PMC5896562 (part 47 of 67)
Gene lists read by software from the paper's tables and supplementary files (Rummagene). Names were converted to human gene symbols, whatever the organism studied; row order is not kept.

Column: NIHMS882515-supplement-Supp_Table_4.xlsx-GSEA_Genesets_Analyzed-NFS1
Caption: to annotate differentially enriched biological pathways (Fig. 2b, c, Extended Data Fig. 4, and **Supplementary Table 4a–f**)
Genes (586): ABCD3, ACADS, ACAT1, ACSL1, ACVR1, ADAM22, ADCY3, ADGRV1, AFAP1, AGPS, AKAP12, AKTIP, ALDH1B1, ALDH3A1, ALDH7A1, ALS2, ANAPC15, ANAPC7, ANKRD44, ANKRD6, ANXA1, ANXA2, AP2B1, AP2S1, APAF1, APBB2, ARAP2, ARG2, ARHGAP19, ARHGEF1, ARID4A, ARIH1, ARL3, ARPC1A, ARPC1B, ASL, ASNS, ATF1, ATF3, ATP2A2, ATP2B1, ATP5ME, ATP7B, ATP8A1, ATRX, AVL9, B3GNT2, BAG3, BAIAP2, BAX, BCL10, BCLAF1, BDH1, BDH2, BHLHE41, BIRC5, BRD2, BRD3, BST1, BTN3A3, BUB1B, CACNB2, CAPN2, CARD10, CARHSP1, CASP4, CAV2, CBY1, CCDC149, CCDC71, CCDC78, CCN1, CCNDBP1, CCNE1, CCNH, CD2AP, CD58, CD59, CD81, CDC42BPA, CDC42EP3, CDC5L, CDH13, CDIN1, CDK11B, CDK16, CDK5RAP2, CDKN1B, CDKN1C, CDR2L, CELF2, CENPF, CENPH, CEP85, CEP97, CHAC1, CHMP5, CHN1, CHRDL1, CIRBP, CLK1, CLTB, CNKSR2, COPE, COX11, COX7B, CPEB4, CSNK1D, CSPG5, CSRP2, CTPS1, CUEDC2, CUL1, CUL2, CXCR4, CYC1, CYRIA, DAB2, DAP, DBF4, DCAF11, DCAF13, DDX20, DDX31, DENND2B, DHCR24, DLG5, DNAJA4, DNAJC12, DNAJC9, DNHD1, DPF1, DPY30, DST, DUSP6, DVL3, DYNLL2, DYNLT3, DYRK1A, DYRK4, ECT2, EED, EEF1A1, EFHD1, EFNB1, EID1, EIF4E2, EIF5A, ELMO2, ENAH, ENO2, ENTPD4, EP300, ERO1A, ERP29, ESS2, EVI5, EVL, EZR, F11R, FABP6, FADD, FAF1, FAM110B, FAM131A, FAM91A1, FBL, FEN1, FGD1, FGD3, FH, FKBP4, FKBP5, FKTN, FLII, FNTA, FOSL1, FOXO3, FOXO4, FREM2, FRMD4A, FTSJ3, FUNDC1, GABPA, GAS2, GAS6, GBE1, GCH1, GCLC, GIMAP2, GIPC1, GMPR2, GNAI1, GPD1L, GPHRA, GPI, GPM6A, GPX3, GPX4, GRN, GSN, GTF2E2, GTF2I, GUSB, H2AC16, H2AC8, H2BC15, H2BC5, H4C11, HDAC9, HERC6, HES6, HGSNAT, HLA-C, HLA-E, HMGN4, HMOX2, HR, HS6ST1, HSD17B10, HSD17B12, HSD17B8, HSP90AA1, HSPA4, HSPD1, HYOU1, ICAM1, ICAM2, ID3, IDS, IFNGR1, IGFBP5, IL6ST, INF2, INTS6L, IPO7, IQSEC1, IRF2BPL, IRF4, IRX3, ITGB5, ITPR1, ITPR3, ITPRID2, ITSN1, IVD, JUNB, KANK1, KAT6A, KCTD12, KEL, KIAA0513, KIF15, KIF1A, KIF1B, KIF2C, KIF3A, KIT, KLF5, KMT2C, LACTB, LAMB1, LAMC1, LAMTOR5, LARP1, LDHB, LEMD3, LIMCH1, LIMK2, LITAF, LLGL1, LPIN1, LPP, LRP8, LSS, LTA4H, LTBP4, LUC7L3, LY6E, MAF, MAML3, MAN2A1, MAOA, MAP2, MAP4K4, MAPK3, MAPK9, MAPKAPK2, MATN2, MCM2, MCM3, MCM7, MDH2, MELK, METAP1, METTL15, MFN2, MGAT1, MGAT2, MGST2, MMP11, MMP14, MMP15, MMS19, MPHOSPH9, MRPL20, MRPL37, MRPL39, MSANTD4, MTMR6, MTNAP1, MTX1, MYB, MYO10, NANS, NAPA, NARF, NCAPG, NCKIPSD, NDRG1, NDST1, NDUFAB1, NDUFB10, NDUFS2, NEIL3, NEO1, NF1, NFKBIE, NID1, NLGN1, NLRC5, NOP56, NPC1, NPTN, NR3C2, NRIP1, NRP1, NRP2, NUP205, NUP35, NUP85, ODF2, OGDH, OLFML2A, OPLAH, P2RX4, P2RX7, PAK2, PANX1, PARP1, PAX6, PBX1, PCK2, PDGFA, PDIA6, PEA15, PEDS1, PELI1, PEX10, PEX7, PFKL, PGAP2, PHLDA1, PHTF1, PIAS1, PIAS3, PIK3R1, PIK3R3, PITPNB, PKMYT1, PKP4, PLCB1, PLEKHG3, PLK1, PMEPA1, PNPLA3, POLE, POLI, PPM1D, PPP2R5E, PRC1, PRCP, PRDX4, PRDX6, PRKAR1A, PRKCI, PRKCZ, PROS1, PRPF40A, PSAT1, PSMC1, PSMC5, PSMD10, PSME4, PTGFRN, PTPRK, RAB13, RABGAP1L, RAC3, RACK1, RAD21, RAF1, RARA, RASGRP1, RB1CC1, RBM38, RBM5, RCC1L, RCN1, RDH10, REEP2, REEP3, RELA, RFC1, RFC4, RFC5, RFX5, RGS16, RHD, RHEB, RHOBTB3, RIDA, RIPK1, RNF10, RNF103, RNF166, RNF167, RPF2, RPGR, RPL10, RPL34, RPS27, RPUSD4, RRM2, RSRC2, RUVBL1, S100A16, S100A4, SACK1D, SAMD1, SAT1, SCAMP2, SCD, SCRIB, SCUBE1, SEC22B, SELL, SERGEF, SF3A1, SH3KBP1, SHC1, SHMT2, SHPK, SKIC8, SKIL, SKP2, SLC11A2, SLC12A4, SLC16A6, SLC19A3, SLC25A13, SLC25A22, SLC25A37, SLC27A4, SLC2A3, SLC31A1, SLC38A1, SLC39A10, SLC7A11, SLC7A2, SLC7A5, SLCO4A1, SLPI, SMAD3, SMAD7, SMARCA2, SMARCE1, SMC6, SMG1, SNRPD1, SNX5, SOS2, SOX4, SPAG9, SPCS2, SPG7, SPON1, SRC, SREBF2, SREK1, SRGN, SRPX, SRSF8, SSBP3, SSH1, SSPN, ST6GALNAC4, STAT5B, STEAP3, STK17B, STK3, STMN1, STRN, SUCO, SUMO2, SUV39H1, SYNM, TAF8, TAGLN, TAOK1, TARDBP, TBC1D31, TBCEL, TCEA1, TCEAL1, TCF7L1, TDG, TFAP2A, TFAP4, TFG, TFRC, TGOLN2, THAP4, THBS1, TIMP1, TJP2, TK1, TLE4, TLR3, TMEM106C, TMEM158, TMEM70, TMSB10, TNFRSF25, TOMM70, TOP2A, TOPORS, TOX, TPI1, TPRA1, TRAF6, TRAK1, TRIM33, TRIM38, TRMT61A, TRMU, TSC1, TSPAN8, TSR1, TUBB4A, TUBB4B, TUBE1, TWF2, TWSG1, TXNRD2, U2AF2, UBE2C, UBE2E1, UBE2L6, UBE2S, UBE2T, UBE2V1, UBE2V2, UBQLN2, UCHL1, UNG, UPF2, USP10, VAPB, VAT1, VAX2, VCP, WDR24, WDR54, WDR62, XBP1, XPO1, XPO7, ZBTB18, ZFP41, ZFYVE16, ZNF142, ZNF148, ZNF207, ZNHIT1, ZNRD2

Column: NIHMS882515-supplement-Supp_Table_4.xlsx-GSEA_Genesets_Analyzed-SCO1
Caption: to annotate differentially enriched biological pathways (Fig. 2b, c, Extended Data Fig. 4, and **Supplementary Table 4a–f**)
Genes (572): ABHD2, ACBD3, ACKR3, ACLY, ACOX1, ACSL1, ACTN1, ADORA2B, ADPRM, AIF1L, AIMP2, AKAP1, AKAP12, AKAP9, ALDH5A1, ALOX15, AMOTL2, AMPD3, AMT, ANAPC11, ANK3, ANKH, ANKRD13A, ANKRD6, ANP32E, APBA1, APOBEC3G, ARFGEF1, ARHGAP20, ARHGDIB, ARHGEF3, ARID1B, ARL17A, ARNT, ARPP19, ARSL, ASCC1, ASPM, ASPRV1, ATF3, ATG16L1, ATG4B, ATP13A3, ATP1A1, ATP1B3, ATP2A3, ATP2B4, ATP6V1B2, ATXN7, AXIN1, B3GALNT1, BAIAP2, BBC3, BCAN, BCCIP, BCL2L1, BEX3, BHLHE40, BHLHE41, BKGD, BMAL1, BMI1, BPTF, BRICD5, BTN2A1, BUD31, C1orf216, C21orf91, C6orf62, CABLES1, CALR, CAMK2D, CARD19, CASP4, CASP9, CBLL1, CBX1, CBX2, CBX5, CCNA2, CCNC, CCSER2, CD47, CD59, CDCA5, CDCA7, CDK10, CDKN2A, CDKN3, CDON, CDS2, CDV3, CELF2, CENPF, CEP76, CFL2, CIB1, CKS2, CLIP4, CLOCK, CLTA, CLTB, CLTC, CNOT7, COL16A1, COL9A3, COPA, COX7B, CPE, CPSF4, CREM, CTBS, CTCF, CTSD, CUL4A, CUX1, CYB5R4, CYP1B1, CYTH3, CYTL1, DBF4, DBI, DCHS1, DCT, DCTN4, DCUN1D1, DDOST, DDX19A, DGKQ, DHRS7B, DHTKD1, DMPK, DNAAF9, DNAJA1, DNAJB1, DNAJB4, DNAJC15, DNAJC8, DNM1, DOP1B, DPF3, DRC4, DRG2, DSN1, DTD2, DTWD1, DUSP1, DUSP5, DUSP6, DUSP7, E2F2, EBPL, ECI2, ECPAS, EEA1, EGR1, EHBP1L1, EID1, EIF1, EIF3A, EIF5, ELK1, ELOC, ELOF1, ENO2, EP400, EPHX1, EPS8, ERCC3, ERGIC2, ERN1, ETV3, FAM110B, FAM89B, FANCE, FARSA, FBL, FBN2, FBXO44, FERMT1, FGD4, FGF2, FGFR1OP2, FGFR3, FHIP1B, FJX1, FLNB, FMR1, FNDC3A, FNDC3B, FOSL1, FOXP4, FREM3, FRMD3, FSCN1, FUCA1, FYN, FZR1, GABPA, GABPB2, GADD45A, GALM, GAS2L3, GCA, GCH1, GCHFR, GDF11, GLCCI1, GLIS3, GLYCTK, GMPPA, GNA13, GNG10, GNG12, GNG2, GON7, GOT1, GPD1, GPM6B, GPR176, GRAMD2B, GRHPR, GRIA3, GSR, GSTM4, GSTO1, GSTP1, GTF2F2, H2AX, HDAC2, HDAC3, HDGF, HDLBP, HIBCH, HIVEP2, HMGB2, HOOK3, HOXA10, HPDL, HSDL2, HSPG2, HTRA2, HUS1, ICAM2, ICAM3, IFI16, IFI30, IFT57, IGF1R, IGF2R, IL20RA, INSR, IRF2BP1, ITPR2, JUND, JUP, KALRN, KCNIP2, KEAP1, KIAA0040, KIF1B, KIF2A, KIF4A, KIF5B, KLHL2, KYAT3, LAMTOR5, LDLR, LDLRAD4, LEPROTL1, LHX6, LIN7A, LIPA, LMTK2, LSM7, LSS, LST1, LY6E, LY96, LYPD1, LYST, MACROH2A1, MADD, MAGOH, MALT1, MAOA, MAP3K6, MAP4K3, MAP4K5, MAPK12, MAPK8IP1, MCM10, MCM4, MCOLN1, MCUB, MDH1, MED13, MED14, MEGF6, MEPCE, METRNL, MFAP3L, MGST2, MIPEP, MKNK1, MMS22L, MNS1, MOAP1, MPG, MRPS11, MRPS12, MSN, MSRA, MSX1, MT1E, MTCH1, MTMR3, MTMR7, MXI1, MYH10, N4BP2L2, NABP1, NBR1, NCKIPSD, NDUFA8, NDUFV2, NECAP1, NF1, NFIA, NIBAN1, NID2, NMRK1, NONO, NOP16, NR4A1, NRP1, NSD2, NT5E, NUCKS1, NUDT5, NUP42, NUSAP1, OARD1, OAS1, OAS3, OGFR, ORC3, OSBPL1A, PA2G4, PADI2, PARK7, PCM1, PCNT, PCOLCE2, PDE4B, PDE6B, PDGFRA, PDLIM5, PDPN, PEX6, PIGB, PIK3R1, PIKFYVE, PIM1, PINK1, PLCB4, PLTP, PNP, POFUT1, POFUT3, POMP, PPA1, PPARD, PPP1R10, PPP1R14A, PPP1R3C, PPP2R2A, PPP3CA, PPP6C, PRKAR2A, PRKCI, PRPF19, PRPF4, PRPF8, PRPSAP1, PRPSAP2, PSIP1, PSMB4, PSMC5, PTGDS, PTP4A1, PTP4A3, PTPRO, QKI, RAB24, RAB26, RAB33A, RAB5B, RAB6C, RAB8B, RAD17, RAD18, RAD21, RAF1, RAN, RANGRF, RAP1A, RASAL2, RBM14, RCBTB1, RCC1, RCOR1, REEP5, RELA, RETREG3, RFC3, RFC4, RGS10, RHOA, RHOG, RIPK2, RNF103, RNF138, RNF139, RNF169, RPL11, RPL12, RPL28, RPL35A, RPN1, RPS27A, RRBP1, RSRC1, RUNX1, RUNX2, S100B, SAMD4A, SBK1, SCARB2, SDHB, SDHD, SEC22C, SEMA4D, SERINC2, SERPINE2, SERPINF1, SERTAD2, SERTAD3, SH3BP4, SH3GL3, SHC1, SHKBP1, SHMT2, SHOX2, SHROOM3, SIRT1, SLC16A1, SLC25A10, SLC39A10, SLC7A11, SLIT1, SMARCC2, SMS, SORBS2, SORD, SORL1, SOS2, SP2, SPARC, SPPL2B, SPTSSA, SRPK3, ST3GAL5, ST6GAL1, ST8SIA5, STIM2, STK4, STMN1, STOM, STRN3, STRN4, STXBP6, SUCLG1, SUMF1, SYNCRIP, TAF7, TARS1, TBC1D15, TCEA1, TCEAL4, TCN2, TERT, TET3, TEX15, TFAP2A, TFPI2, TGS1, TIAM1, TIMM50, TIMP2, TLE4, TLN1, TMBIM6, TMCC3, TMEM150A, TNFAIP3, TNFRSF25, TNIP1, TOB1, TPCN1, TPM1, TPR, TPRA1, TRAIP, TRAPPC6A, TRIP11, TRIP13, TRMT6, TRPM2, TSC1, TSC22D1, TSPAN12, TSPAN13, TSPAN15, TTC14, TTC28, TTC38, TTK, TUBA4A, TUBB2A, TUT4, TYK2, UBALD1, UBAP2L, UBB, UBE2B, UBE2K, UBE2N, UBE2V1, UBE2V2, UBE2Z, UBE3A, UCP3, UHRF1, ULK1, UNG, UPF1, URB2, USP13, USP21, USP25, VDAC1, VOPP1, VPS72, VRK1, WNK1, WRN, WWTR1, XPC, XPO5, XRN2, XTBD1, YIPF2, ZC3H4, ZHX2, ZMYND11, ZNF248, ZNF416, ZNF593, ZNG1A, ZW10, ZYG11B

Column: NIHMS882515-supplement-Supp_Table_4.xlsx-GSEA_Genesets_Analyzed-NDUFA7
Caption: to annotate differentially enriched biological pathways (Fig. 2b, c, Extended Data Fig. 4, and **Supplementary Table 4a–f**)
Genes (566): AARS1, ABCA2, ABCA3, ABHD14B, ABHD5, ABL1, ACADS, ACOT8, ACSL1, ACSM3, ACTB, ACTN1, ACVR1, ADGRG6, AGAP3, AGER, AKR7A3, AKT3, ALDH3A2, ALG3, ANKLE2, ANXA11, AP2S1, APLP2, APOE, APPL1, ARF3, ARFGAP3, ARHGAP18, ARHGEF1, ARL8B, ARMCX1, ARNT, ARSA, ARVCF, ASCC1, ASPH, ATG16L2, ATG7, ATP10D, ATP1A1, ATP1B1, ATP5MC1, ATP6V0C, ATP6V0E2, ATP6V1D, ATP6V1G1, AURKA, B4GALT1, BAG1, BAG3, BAZ1A, BCCIP, BCL10, BCL2, BCS1L, BECN1, BICC1, BIRC3, BLVRA, BMAL1, BMAL2, BRD3, C9orf72, CA8, CACNB3, CADM4, CALD1, CAMKK2, CANX, CAT, CBL, CCDC126, CCDC136, CCDC28A, CCDC91, CCNB1IP1, CCNK, CD164, CD55, CD82, CD9, CDC25C, CDC42EP1, CDC42EP4, CDH1, CDK1, CDK4, CDK6, CDKL1, CEBPB, CENPA, CENPN, CENPT, CENPU, CEP55, CEP85, CHCHD2, CHMP2B, CLIP1, CLTB, CNBP, COG3, COPS7A, CORO2A, COX11, COX17, CPNE2, CPXM1, CRIP2, CSNK1E, CYP2J2, CYRIB, DAB2IP, DAD1, DBNDD2, DCP2, DDIT3, DDR1, DDX20, DDX54, DENND5A, DFFA, DHCR24, DLG1, DLGAP5, DMC1, DNAJB4, DNAJC19, DNASE2, DOCK1, DOCK4, DOP1A, DPF1, DPP3, DPYSL3, DST, DTL, DTYMK, DUSP26, DUSP5, DYRK1B, DYRK3, E2F4, EIF1, EIF4G1, ELL2, ELOB, ELP5, EMC1, ENPP1, EP300, EPHA2, ERAL1, ERCC6, ERH, ETF1, ETS1, EZR, FAAH, FADD, FANCF, FBL, FBXL14, FBXO9, FDX1, FES, FEZ1, FHL2, FIBIN, FKBP2, FMO5, FOXC1, FOXO3, FUT4, FYB1, FZD2, FZD7, GAL3ST1, GALK2, GALNT13, GAMT, GARNL3, GASK1B, GATAD1, GATD3, GDE1, GDF10, GDI1, GFPT2, GGA2, GIMAP5, GINS2, GLIS2, GNB3, GNG10, GNL2, GNPNAT1, GOLGA8B, GPC1, GPM6B, GPRC5B, GRK4, GSDME, GSPT1, GTSE1, GXYLT2, HBS1L, HCLS1, HDAC9, HES1, HEXA, HMGB1, HNRNPA1, HNRNPC, HNRNPUL1, HPDL, HSP90AB1, HSPA8, HSPD1, ICAM2, ID2, IDE, IDH1, IFI30, IFIH1, IFNAR2, IGFBP7, IGSF3, IL6ST, ILF3, IMMT, ING3, INHA, IPO7, IQGAP3, IRF2, ITGA4, ITPR1, ITPR3, IVD, JAK1, KALRN, KATNB1, KCTD9, KDM4B, KEL, KIF11, KIF14, KIFC1, KITLG, KLHDC3, KLHL24, KPNB1, LAMB2, LBR, LGR4, LPXN, LRRC40, LRRFIP1, LTB4R2, LY96, LYRM9, MACROH2A1, MAGI2, MAOA, MAP4K4, MAP7D2, MAPK11, MAPK1IP1L, MAPK6, MAPK7, MAPKAPK3, MARCKS, MATR3, MBD4, MDM2, MED30, MED31, MEIS1, MFAP3, MFHAS1, MFN2, MGAT1, MGLL, MGP, MIA, MID1, MINK1, MKNK2, MNAT1, MOBP, MOK, MPHOSPH10, MRPL10, MRPL12, MRPL33, MRPL9, MRPS24, MRPS27, MSH6, MT1A, MTF2, MTMR4, MVD, MYBL1, MYLK, MYO1E, NCOA2, NDUFS4, NDUFS7, NELL2, NFATC1, NFIB, NFIX, NGLY1, NISCH, NLGN1, NMNAT3, NOAZFP, NOP16, NPC1, NPC2, NPM1, NRP1, NT5E, NUB1, NUCKS1, NUCLEOLIN, OGT, OSR2, OTUD6B, OXLD1, P4HB, PAK1, PAPSS1, PAQR6, PARP1, PCCA, PCNT, PDGFRA, PDK3, PDPK1, PERP, PES1, PEX3, PGM5, PHF1, PHF20, PHGDH, PHTF2, PIAS4, PIF1, PIGC, PIGV, PIK3R2, PINK1, PIR, PITPNB, PITPNC1, PITRM1, PLAT, PLCB1, PLCB4, PLEKHG2, PNP, POGLUT1, POLR2D, POLR3F, POU4F1, PPARA, PPARGC1B, PPP1CC, PPP2R2B, PPP2R5E, PPP4R3A, PRIM1, PRKAB2, PRKDC, PROSER2, PRTFDC1, PSAP, PSMC3, PSPH, PTGES3, PTTG1IP, PYCARD, RAB1A, RAB31, RAB5A, RAB9A, RACGAP1, RAD51C, RAD54L, RAMP2, RANBP1, RAP2A, RAPGEF2, RBFOX2, RBL1, RBM41, RCN1, RECQL, RECQL4, RECQL5, RELA, RELB, RGS10, RIDA, RILPL2, RMDN3, RND3, RNF11, RNF6, ROM1, RPL12, RPL28, RPL37, RPN1, RPS3A, RPS6KA1, RPS6KA5, RRP15, RUNDC1, RUNX1, S1PR2, SAMD4A, SAP18, SCHIP1, SCO1, SDHB, SEC61B, SELENOW, SEMA7A, SF3B5, SFR1, SGCB, SH3GLB1, SHPK, SIAH2, SIK3, SIRT2, SKAP2, SLC12A4, SLC18B1, SLC19A2, SLC1A3, SLC25A11, SLC25A12, SLC25A19, SLC35A3, SLC35B1, SLC37A4, SLC5A6, SMARCA4, SMARCC2, SMARCD2, SNAP25, SNRNP70, SNRPG, SNX5, SNX6, SOX13, SOX7, SPATA13, SPIN4, SPOCK1, SPSB1, SQLE, SRSF1, SRSF11, SSH1, SSR1, SSRP1, STARD3, STIL, STK3, STK32B, STK4, STX12, SUCLA2, SULT1A1, TADA2A, TAOK2, TBCD, TBCE, TBL1X, TBX15, TCEAL9, TCTN1, TEAD2, TESK2, TGFBR3, TICAM1, TIMM44, TIMM9, TIMP3, TMED4, TMED8, TMEM158, TMEM260, TMEM263, TMEM45A, TMEM81, TMPO, TNFRSF10B, TNFSF9, TNRC6A, TPM2, TPP1, TPPP, TRA2B, TRAF2, TRAIP, TRIM21, TRIM22, TRIM38, TRIM56, TRIO, TRNT1, TSC22D3, TSLIG3A, TSPAN3, TSPAN33, TTK, TXNIP, UBA52, UBE2B, UBE2D2, UBE2V1, UBR2, UGDH, UQCRH, USP15, USP39, USP7, UTP18, VARS1, VAV2, VEGFA, VHL, VPS50, VPS8, VWF, WDFY3, WFS1, XPOT, YBX1, YBX3, YTHDF1, YWHAH, ZBTB18, ZCCHC24, ZEB1, ZEB2, ZFPL1, ZMYND11, ZNF148, ZNF282, ZNF354A, ZNF432, ZNF446, ZNF503, ZNF84, ZNF841, ZNRD2

Column: NIHMS882515-supplement-Supp_Table_4.xlsx-GSEA_Genesets_Analyzed-ATP5F1
Caption: to annotate differentially enriched biological pathways (Fig. 2b, c, Extended Data Fig. 4, and **Supplementary Table 4a–f**)
Genes (565): ABCB8, ABCC5, ABL1, ABL2, ACAD11, ACOT9, ACSS3, ACVR1, ACVR2A, ADA, ADAM10, ADAM19, ADAMTS18, ADARB1, ADCY8, ADIPOR2, AIFM1, AKAP11, ALDH3A2, ALG8, ALKBH5, ALMS1, AMPD3, ANGPTL2, ANGPTL4, ANXA4, AP3S1, APOBEC3F, APOC2, ARF1, ARHGAP11A, ARHGAP15, ARHGAP35, ARHGEF10, ARID5B, ARIH1, ARMH4, ARPC1B, ARPP19, ARRB1, ARSB, ASF1A, ASH1L, ATF6, ATP11B, ATP23, ATP5PO, ATP8A1, ATP9B, ATXN3, B9D2, BAP1, BCAR1, BEX4, BHLHA15, BLTP3B, BMP2, BST2, BTG3, BTRC, BUB1B, BZW1, C15orf61, C1GALT1, C1orf198, CA13, CACNB4, CALD1, CALM1, CAMKK2, CASK, CASP7, CBR3, CBX1, CCNB1, CCNB2, CCPG1, CDC25A, CDC25C, CDC34, CDH13, CDKN1A, CDR2, CELF2, CENPA, CFL1, CFLAR, CHAF1B, CHD4, CHFR, CHMP7, CHRNA10, CHUK, CIT, CITED2, CKAP2L, CKS1B, CLTA, CLTC, CMPK2, CNBP, CNN3, CNOT2, COL11A1, COL15A1, COL4A5, CORO2A, COX6A1, COX8A, CREB1, CRIP2, CRYGS, CUL4A, CXCR4, CYCS, CYTL1, DAPK3, DCTD, DCUN1D4, DDR1, DDX23, DDX25, DEPTOR, DGKI, DIPK1C, DLGAP4, DLGAP5, DNAJB5, DNAJC21, DNMT1, DPF1, DPP8, DST, DYNLT3, DYRK1A, DYRK1B, DYRK2, E2F6, ECT2, EFTUD2, EIF4A1, ELFN1, ELOA, ELOB, ELOVL2, ELOVL6, EMC8, EMG1, ENG, ERCC4, ERF, ETV4, EVA1B, FAM131B, FBXO21, FBXO7, FDFT1, FEM1B, FEM1C, FGD1, FGFR2, FH, FJX1, FKBP4, FYB1, GAB2, GALNT10, GALNT6, GASK1B, GCDH, GCNT1, GET3, GGA3, GIGYF2, GLCCI1, GLIS2, GLIS3, GLMN, GLS, GMPS, GNG11, GNG7, GPC2, GPSM2, GPX3, GSTP1, GYPC, H2BC11, H2BC9, H4C5, HAUS4, HBEGF, HDAC11, HDAC5, HDAC8, HECTD3, HIF1A, HLA-DMB, HMOX1, HNRNPU, HOMER3, HOXA10, HSP90B1, HSPA5, HSPA8, HSPA9, HSPB1, HTT, IBTK, IDS, IFT122, IFT80, IGF1R, IGSF3, IKBIP, IKBKE, IL1RAP, IL4R, IMPA1, IMPA2, ING3, INPP4B, INSR, IPO4, IRF1, IRX3, ISOC1, ITM2C, JAK2, KCNIP1, KCNIP2, KCTD11, KCTD15, KHK, KIF15, KIF23, KIF2C, KLF3, KLF9, KNTC1, KRTCAP2, LAMA3, LAMTOR5, LDB1, LEMD3, LGR4, LIPA, LITAF, LPP, LRRFIP1, LSS, M6PR, MAFF, MAFK, MANSC1, MAP2K1, MAP4K4, MAPK13, MARCKS, MBP, MCAM, MCL1, MCM2, MCOLN3, MDM4, MEAK7, MED21, MED4, MEGF9, MEIS1, MEIS2, MET, MGAT2, MKI67, MLLT10, MLLT6, MMD, MNT, MPC1, MRM2, MRPS10, MSI2, MYC, MYH10, MYO1E, MYO5A, MYO5B, MYO6, NAB1, NABP1, NAGPA, NALCN, NASP, NAV3, NCOA1, NDC80, NDUFA1, NHERF1, NHP2, NICN1, NIPAL3, NLK, NOAZFP, NOTCH1, NR1H3, NR2C2, NUBP1, NUCKS1, NUDT2, NUDT21, NUDT3, NUDT4, NUP155, NUP42, NUP93, NUP98, OBI1, OCEL1, ONECUT2, OPN3, OPRD1, ORAI1, ORAI2, OSBP, PARD3, PBK, PCDH11X, PCDHB5, PCOLCE, PCYT1B, PDK3, PDK4, PDPN, PDS5B, PEX19, PFN1, PGCKA1, PIF1, PIGK, PIK3C2A, PKM, PLAAT3, PLD3, PLEKHG3, PLEKHO2, PLK1, PLP1, PLPP1, PNN, POLD1, POLE2, POLR1A, POP7, PPME1, PPOX, PPP1CC, PPP1R10, PPP1R16B, PPP2R5C, PRAME, PRCP, PRIM2, PRKAR1A, PRMT1, PRNP, PSMD8, PTCD1, PTCH1, PTPN11, PTPN2, PTPRK, PWP1, PYGL, QDPR, QKI, RAB2A, RAB32, RAB34, RAB3D, RAD51AP1, RAD9A, RALGPS1, RALGPS2, RANBP1, RARS1, RASGRP1, RB1, RBMS1, RCCD1, RCN2, RDX, REEP4, RELA, RELB, RETREG1, RFC3, RFC5, RFX5, RHBDF1, RHBDF2, RHOBTB3, RLIG1, RLIM, RMND5B, RMP64, RNF5, RPA1, RPL10, RPL13, RPL14, RPL22, RPL37A, RPN2, RPS12, RPS6, RPS6KA3, RRAGA, RRM1, RSF1, S100A11, SAFB, SALL4, SAMD4A, SCML1, SCRN1, SCUBE3, SDC4, SEC13, SELENOP, SEMA4D, SEMA4F, SEMA5A, SERPINE2, SF3A2, SGK1, SGK2, SH3BP4, SHANK3, SHOX2, SIX1, SKIL, SKP2, SLC16A2, SLC25A14, SLC25A24, SLC25A37, SLC2A3, SLC35H1, SLC37A4, SLC9D1, SLCO5A1, SMAD3, SMARCD1, SMARCD3, SMC4, SMPD2, SMTN, SNRPD2, SOCS3, SORBS2, SOX21, SP140L, SPAG9, SPARC, SPICE1, SPINT1, SPRED1, SPRED2, SRSF11, SRSF8, SSX1, ST3GAL5, ST8SIA5, STAT3, STAT6, STIL, STK3, STK38, STOM, SUCLA2, SUPT4H1, SYNPO, SYS1, TAF1D, TAF6L, TAP1, TAP2, TAX1BP1, TBC1D2B, TCF20, TCF25, TCF7L2, TCOF1, TESK1, TFB2M, TFDP2, TIAL1, TIGAR, TIMCC, TIMP2, TIMP4, TLE5, TLR3, TM7SF2, TMEM101, TMEM132A, TMEM184C, TMEM216, TMEM64, TMEM98, TNFAIP8, TOMM22, TOP1, TOP2A, TOPORS, TPST2, TRA2B, TRAF5, TRIO, TRNP1, TRUB2, TSC22D1, TSPAN3, TSPAN6, TTLL1, TTYH3, TUBB, TUBD1, TUFT1, TUG1, TXNL4A, UBA52, UBA7, UBE2A, UBE2O, UBL3, UBQLN1, UGP2, UNG, USP10, VAPB, VASP, VEGFA, VPS35, WAC, WDR45B, WFS1, WIPF1, XPC, YBX1, YKT6, ZBTB10, ZBTB7B, ZCCHC24, ZFAND6, ZHX3, ZMYM3, ZMYND8, ZNF248, ZNF334, ZNF385B, ZNF574, ZNF638, ZNHIT3, ZYG11B

Column: NIHMS882515-supplement-Supp_Table_4.xlsx-GSEA_Genesets_Analyzed-MRPL49
Caption: to annotate differentially enriched biological pathways (Fig. 2b, c, Extended Data Fig. 4, and **Supplementary Table 4a–f**)
Genes (554): ABAT, ABCB7, ABCD3, ABCF1, ABL2, ACAA2, ACADM, ACOT7, ACOT8, ACVR1B, ACVR2B, ADA, ADAM10, ADM, AGMAT, AGPAT5, AHCTF1, AK1, AK4, AKAP13, AKT2, ANGPT1, ANKRD10, ANXA4, ANXA5, AP1S3, APEX1, APOC2, ARHGEF28, ARID5B, ARL3, ARMCX2, ASB13, ATG12, ATG4D, ATP2A3, ATP6V0E2, ATP7B, ATRIP, ATXN1, ATXN3, BARD1, BCAR1, BCAT1, BCL10, BIRC5, BOD1, BRMS1L, BRSK2, BST2, BTBD10, BTBD8, BTN2A1, C11orf68, CAAP1, CALD1, CAPN1, CARS1, CASP8, CCDC121, CCHCR1, CCNE1, CCNO, CCNYL1, CD276, CD63, CD70, CDC34, CDC42EP3, CDC5L, CDK2AP2, CDK4, CDK9, CDKN1C, CDS1, CEBPG, CENPK, CENPN, CEP135, CERS1, CHEK1, CHEK2, CHTF18, CHUK, CKS2, CLGN, CLIP2, CLK1, COBL, COL2A1, COL8A2, COX11, COX7A2, CRABP2, CRADD, CREBZF, CRIP1, CSNK1E, CSNK2A1, CSRP2, CTSD, CTSL, CUX1, CXXC1, DAD1, DARS1, DCBLD2, DDOST, DGCR2, DHRS7B, DICER1, DIS3, DKC1, DNAJC15, DPAGT1, DPEP1, DTL, DUSP1, DUSP5, E2F1, EEIG1, EFCAB14, EIF2S1, EIF4G2, EIF5A, ELMO1, ELOVL6, EMP2, ENAH, ENO1, EPHX1, EPS15, ETFB, EVL, EZH2, EZR, FAH, FANCL, FASTKD2, FBN1, FBXL8, FBXO11, FBXW8, FGD6, FGF13, FGF7, FH, FIBP, FMR1, FN1, FOS, FOXC1, FOXRED1, FPGT, FRY, FST, FUNDC2, FXR1, FYN, FZD1, GAB1, GABARAP, GABARAPL1, GABPA, GADD45B, GAPVD1, GAS1, GATM, GBP2, GDF10, GEMIN2, GFUS, GLIS2, GNAI3, GNPAT, GOLIM4, GPC3, GPC6, GPD2, GPHRA, GPR137B, GRK5, GRPEL1, GSTCD, GSTO1, GTF2H4, GTPBP4, H2AC6, H4C3, HAPLN1, HDAC1, HDAC5, HDAC6, HDGF, HEG1, HES6, HHAT, HMG20B, HMGA1, HMGB2, HNRNPA1, HNRNPL, HNRNPR, HSD17B1, HSF2, HSPA4L, HSPB1, ICAM1, ICAM3, ID2, ID4, IFI16, IFI35, IFITM3, IGFBP2, IGFBP7, IPO7, IRF2BP2, ITGA7, ITGB3, KAZALD1, KCTD13, KCTD20, KIF23, KIF2A, KITLG, KLF4, KLF6, KLHL22, KPTN, LAMA2, LARP4, LGALS3BP, LGALS8, LIG3, LIX1, LMNB1, LPAR2, LPGAT1, LRBA, LZTS2, MACC1, MACROH2A1, MAN2A2, MAP2K2, MAP3K6, MAP4, MAP4K1, MAP4K4, MAP4K5, MAPK12, MCL1, MCM10, MCM7, MCMBP, MDFIC, MERTK, MEST, METAP2, METTL1, MFSD6, MGAT5, MIER3, MINDY1, MINDY3, MIS18A, MMD, MON2, MPHOSPH6, MRPL17, MRPL3, MRPS23, MRPS5, MT1E, MT2A, MTCL1, MYEF2, MYLIP, NAA15, NABP1, NADSYN1, NAE1, NAMPT, NBN, NBPF10, NDEL1, NDST1, NDST2, NDUFA3, NDUFB7, NDUFS8, NDUFV3, NEDD8, NEIL2, NFIC, NFKBIA, NFKBIE, NFU1, NMT1, NOAZFP, NPM3, NR4A2, NRDC, NRP2, NSD2, NT5DC2, NUDT15, NUMA1, NUP133, NUP37, NUP62, NUPR1, NXT2, OAZ1, OPA1, ORAI3, OSCP1, OSTC, PA2G4, PACSIN2, PATZ1, PAWR, PCBP4, PDCD6, PDK4, PDLIM5, PEX1, PGLS, PGM2L1, PGM3, PHF2, PHF20L1, PHIP, PHKG2, PHYH, PIGF, PIGQ, PIGU, PIK3CA, PIK3IP1, PIK3R1, PIP4K2A, PKP2, PLA2G6, PLAT, PLCB4, PLEKHG2, PLK1, PLK2, PLXNB1, PNMA1, POLD4, POLR2M, POM121, POP4, POPDC1, POSTN, PPOX, PPP1CC, PPP1R9A, PPP2R2A, PRC1, PRKACA, PRKAR2B, PRKDC, PRMT2, PRPF19, PSMA6, PSMB3, PSMB5, PSMD11, PTPN13, PTPRD, PTPRK, PUS7L, PYCR3, QKI, RAB23, RAB3IP, RACGAP1, RAD51B, RAF1, RALBP1, RALGAPA1, RAP1A, RAPGEFL1, RARG, RBFOX2, RBM12B, RBP1, RDH11, RELA, RFX3, RFX5, RHBDD2, RHOB, RHOF, RIMKLB, RIN2, RIPK2, RIPOR1, RMI2, RNF19B, RPL14, RPL15, RPL27A, RPL38, RPLP2, RPN1, RPN2, RRP9, S100A4, SANBR, SCAF1, SCAMP1, SCHIP1, SCIN, SDCBP, SEC16A, SEMA3B, SEMA3C, SEMA4B, SERBP1, SERGEF, SERPINA3, SERPINE2, SETDB2, SGPL1, SH3BGRL2, SH3KBP1, SIMC1, SIPA1, SLC12A4, SLC16A4, SLC19A3, SLC1A4, SLC23A2, SLC25A10, SLC25A15, SLC25A44, SLC29A1, SLC33A1, SLC35B1, SLC39A7, SLC7A1, SLCO4A1, SLF2, SMARCB1, SMARCC1, SMARCE1, SMG1, SMNDC1, SNRNP40, SNX19, SOCS3, SORBS1, SOS1, SPAG5, SPARC, SQLE, SREK1IP1, SRM, SSPN, SSR1, STAT2, STBD1, STEAP1, STIM2, STS, STUB1, STYXL1, SUCLG2, SUZ12, SYNCRIP, TACC1, TAF12, TAP2, TAPBP, TBC1D2, TBCE, TCF7L1, TEAD4, TFDP2, TGFB2, TGIF1, THG1L, TIAL1, TIMM10, TIMM23, TIMP1, TIMP2, TIPIN, TJP2, TLN1, TMED7, TMEM106C, TMEM109, TMEM268, TMOD1, TMX1, TNFAIP8, TNFRSF10B, TNFRSF19, TNFSF9, TOMM22, TP53INP1, TPR, TRAF7, TRAK1, TRIP6, TSPAN13, TTK, TUBB6, TUSC3, UBE2C, UBE2E1, UBE2I, UBE2N, UCK1, UCK2, UGP2, UPF2, USP12, UTP11, VAMP2, VAPA, VCL, VEGFA, VGLL2, VWA5A, WDR47, WHR1, WWTR1, YARS1, YBX3, YWHAH, ZBTB4, ZC3H11A, ZC3H12A, ZC3H15, ZC3HAV1L, ZCCHC10, ZEB2, ZFAND1, ZFP69, ZNF160, ZNF236, ZNF341, ZNF394, ZNF415, ZNF567, ZNF581, ZNF695, ZSWIM1

Column: NIHMS882515-supplement-Supp_Table_4.xlsx-GSEA_Genesets_Analyzed-PDK3
Caption: to annotate differentially enriched biological pathways (Fig. 2b, c, Extended Data Fig. 4, and **Supplementary Table 4a–f**)
Genes (558): A2M, AAR2, ABCB7, ABHD8, ABL1, ABTB2, ACAT1, ACOX1, ACTN1, ACTN4, ADA, ADAM10, ADARB2, ADIPOR1, ADIPOR2, ADORA2B, ADRB2, ADSL, AFF2, AGFG1, AGFG2, AGRN, AKAP1, AKAP5, AKT2, ALDH2, ALG1, ALKBH8, AMIGO2, ANGPTL2, ANK3, ANKFY1, ANKRD28, ANP32B, ANXA1, ANXA4, APBB2, APOBEC3B, APOC2, APOE, ARFGEF1, ARHGAP12, ARHGAP32, ARHGEF2, ARL2, ARMCX1, ARPP19, ARSJ, ARSL, ASAP1, ASPH, ATF7, ATG5, ATP13A2, ATP5IF1, ATP6V0E1, ATP7B, ATP8A1, ATRNL1, B3GNT5, B3GNT9, B4GALT6, BACH1, BATF3, BCL10, BCL11A, BICC1, BLMH, BLOC1S1, BMP8B, BMPR1A, BORA, BRD7, BRD8, BRICD5, C1R, CALCOCO1, CAMK2G, CASP3, CAT, CBX3, CCNB1, CCNB2, CCND1, CCNG1, CCNY, CCT6A, CD164, CD36, CDC27, CDCA5, CDK4, CDK5, CDK6, CDKN2C, CDT1, CENPM, CEP72, CERS4, CHD1, CHIC2, CHPF, CHTOP, CKAP4, CLMP, CLN6, CLN8, CLTB, CMTM6, COL15A1, COL6A1, COMMD7, CORO1B, CPNE1, CS, CSE1L, CSK, CSNK1D, CSNK1G3, CSNK2B, CTBP2, CTPS1, CTTN, CUL4B, CYP2R1, DARS1, DCP2, DCT, DDR1, DDX1, DDX23, DDX47, DEGS1, DEPTOR, DGKA, DGKI, DHX15, DLGAP5, DMD, DNAJB2, DNAJB6, DNAJC15, DNAJC7, DNMT1, DPP7, DPY19L2, DPY19L4, DST, DUSP1, E2F2, E2F3, EBP, ECPAS, EDA, EDIL3, EEF1E1, EFNA1, EFNB1, EGLN2, EGR1, EIF1, EIF4G2, ELL2, ELOC, ELOVL6, EP300, EPB41L4B, EPHB3, ERCC6L, ERG28, ERN1, ETV1, EXOSC3, EYA3, FAM219B, FBXL5, FBXO21, FBXO31, FDXR, FHL2, FJX1, FMNL2, FMR1, FOXN3, FURIN, FXYD6, GART, GCAT, GCLM, GFPT2, GJB2, GLI3, GLIPR2, GLIS3, GLRX2, GMNN, GORASP1, GPATCH2L, GPC3, GPC6, GPM6A, GPR146, GPSM3, GRB2, GRHL1, GRID2, GRWD1, GSK3B, GSN, GTF2A1, GTF2F1, H2AC6, H3C8, HBD, HBG1, HCCS, HDAC2, HDAC4, HDAC8, HELLS, HES1, HEXB, HLA-A, HMMR, HOXD11, HOXD8, HSD17B6, HSP90AA1, HSPA9, HSPB1, HSPBAP1, IDH2, IDH3A, IFI6, IFITM3, IFRD1, IGFBP4, IPO5, IPO8, IRAK2, ITGB3, JAG1, JARID2, KAT6B, KHDRBS3, KIF3C, KITLG, KLF10, KLF11, KLHL14, KLHL7, KMT2A, KRIT1, LAMA3, LAMC1, LAPTM4A, LAPTM5, LDHA, LITAF, LMNA, LRPAP1, LTB4R2, LYPLAL1, LYRM1, LZTFL1, MAD1L1, MANF, MAP3K8, MAP4K1, MARCKSL1, MCAM, MCM2, MCM3AP, MCM7, MED15, MED17, MEF2C, MEGF9, MEIS2, MET, MIGA2, MIS18A, MKI67, MKNK2, MLLT3, MMS19, MMS22L, MNAT1, MORF4L2, MPI, MRPS18B, MSH6, MT1G, MT3, MTMR1, MTOR, MX1, MXD1, N4BP2L1, NACC2, NADK, NAF1, NALF2, NAP1L4, NASP, NAV3, NDUFS4, NEDD4L, NEO1, NF1, NFAT5, NHSL3, NIN, NINJ2, NISCH, NIT2, NQO1, NR1H2, NTAQ1, NUDCD1, NUDT1, NUDT2, NUF2, NUP133, NUP50, OGT, ORC4, OS9, OXR1, PA2G4, PABPC1, PAGE1, PALLD, PARP4, PATZ1, PBX1, PCDH17, PCDHB5, PCYT1B, PDE9A, PDLIM7, PDXK, PEX11A, PFKL, PFKM, PFN2, PHF21A, PHKA2, PICALM, PIK3CB, PIK3R3, PINK1, PITRM1, PKMYT1, PKP4, PLAC1, PLAG1, PLCB4, PLCE1, PLD3, PLGRKT, PLK4, PLTP, PLXNB2, PML, POLD3, POLDIP3, POLR1A, POLR2J, POMT1, POSTN, PPIA, PPP1R3C, PPP2CA, PPP2CB, PPP6C, PRC1, PRDX3, PRPF4, PRPF40A, PRR13, PSMC6, PSMD5, PTDSS2, PTK2, PTPN12, PTPN9, PTTG1, PURB, PWP1, PYCARD, PYGB, QPRT, RAB29, RAB33A, RABGAP1L, RACGAP1, RAD51AP1, RAF1, RANBP2, RAP2C, RARS1, RBBP4, RBM25, RECK, RECQL, RETSAT, RGS12, RHOB, RHOBTB3, RIN2, RIPK4, RLIG1, RNF145, ROCK1, RPL17, RPL39, RPS6KB2, RRBP1, RRP15, RSF1, RSRC1, RSRC2, S100A4, S100B, SACK1G, SALL4, SBF2, SBK1, SCAMP1, SCAP, SCOC, SCRG1, SCRN1, SCUBE1, SDHA, SDHC, SEC61B, SELENOS, SEMA3B, SEMA4D, SEMA5A, SERPINA3, SERPINE2, SGCB, SH3BGRL, SH3BP4, SH3D19, SH3TC1, SHE, SHMT1, SKIC3, SKIL, SLBP, SLC16A2, SLC16A6, SLC25A29, SLC25A53, SLC27A2, SLC35B2, SLC35G2, SLC39A14, SLC39A6, SLC43A1, SLC66A2, SLC7A5, SLIT2, SMAD2, SMAD4, SMARCB1, SMARCD1, SMIM3, SNAPC1, SNF8, SNRPD1, SORL1, SOS2, SOX10, SP100, SP110, SPDL1, SPTBN1, SRD5A1, SRR, SRRM1, SRSF6, SRSF7, SSB, SSR4, STAT1, STK38L, SUMO2, SUPT16H, TBC1D16, TCF12, TCF3, TCFL5, TESK2, TFE3, TGFA, TGFBR1, THEMIS2, THOC1, TIGD6, TIMM17A, TIMM44, TK2, TMCC3, TMEFF1, TMEM230, TMEM45A, TMEM62, TMPO, TMX4, TNFAIP8, TNFRSF1A, TNPO3, TOP2A, TOPORS, TPRG1L, TRAPPC3, TRIB1, TRIM44, TSG101, TSKU, TSR1, TULP3, TYW5, UBA5, UBE2C, UBE2L6, UBE2N, UBL4A, UGCG, UPF2, UPP1, USP10, USP34, USP9X, VAMP5, VEGFA, VPS26A, WARS1, WASL, WDR19, WRN, WRNIP1, XPO7, YBX3, YEATS4, YWHAB, ZFYVE28, ZKSCAN7, ZNF157, ZNF177, ZNF189, ZNF267, ZNF589
